Source: Rummagene, which extracts columns of genes from supplementary tables. Genes are given as human symbols even where the study used another organism, and not in the table's order.

Genes (5): ACE ACTN3 AMPD1 CKM HFE
Column: nutrients-17-01379.nxml-Table_2-Symbol

Paper: PMC12030593
